Gene lists read by software from the paper's tables and supplementary files (Rummagene). Names were converted to human gene symbols, whatever the organism studied; row order is not kept.

Genes (41): USP49, OR2H2, PRKD3, AS3MT, CHAF1A, ZFP57, VARS2, LPL, CTC1, KANK2, ENDOD1, BZW2, CC2D2A, PMS2, SP1, CYB5R5, KRI1, ITSN1, ZFP90, ESR2, DHDDS, SLC25A21, BCL7A, EIF2AK4, RIGI, ARK2N, DOCK7, ZBTB38, PDCD5, TMED1, CD36, RRP1B, HBZ, MLEC, NATD1, RRM1, FBRSL1, TMEM116, GSDMB, ZNF697, CDA
Column: 12920_2020_742_MOESM1_ESM.xlsx-Table_S5-Blood_eQTL_Gene_Names
Caption: GWAS summary statistics were obtained from publicly available repositories (Additional file **1**)  Additional file 1: Table S1. Genome wide association study summary statistics used in our analysis. The trait(s) queried are shown, along with study Pubmed identification number (PMID). UK Biobank studies can be found using the link provided. Total European sample sizes, including cases and controls where appropriate, are shown for each study. PMIDs for data downloaded from the NHGRI-EBI GWAS Catalog can be found at the bottom of this table. Table S2. Traits and SNPs identified by colocalization analysis [5] of 34 hematopoietic traits. All identified sites are shown in this table. Candidate SNPs are indicated as chr:pos. The posterior probability of colocalization, regional (genomic) probability of colocalization, and posterior probability explained at each locus are indicated. Table S3. Traits and SNPs identified by colocalization analysis [5] of 17 hematopoietic traits with genetic correlation (rg) < 0.8. All identified sites are shown in this table. Candidate SNPs are indicated as chr:pos. The posterior probability of colocalization, regional (genomic) probability of colocalization, and posterior probability explained at each locus are indicated. Table S4. ‘Hematopoietic stem cell’ sites at which white blood cell (wbc), red blood cell (rbc), and platelet (plt) counts colocalize. Sites were specified by chromosome and position. The rsID(s) associated with each site are shown. Gene symbols for the nearest gene, all eQTLs, all eQTLs in whole blood, and all sQTLs (sQTLseekeR and Altrans methods) are shown in the indicated columns related to the indicated SNP (rsID) and any SNPs in high linkage disequilibrium (r2 > 0.9). Table S5. ‘RBC trait only’ sites at which only the indicated red blood cell traits colocalized, excluding platelet or white blood cell traits. Gene symbols for the nearest gene, all eQTLs, all eQTLs in whole blood, and all sQTLs (sQTLseekeR and Altrans methods) are shown in the indicated columns related to the indicated SNP (rsID) and any SNPs in high linkage disequilibrium (r2 > 0.9). Rbc, red blood cell count. Hct, hematocrit. Mcv, mean red cell corpuscular volume. Rdw, red cell distribution width. Table S6. Gene ontology pathway analysis of genes regulated by eQTLs linked to ‘RBC trait only’ sites. Shown are pathways with p < 0.05 by Binomial test using Bonferroni correction for multiple testing. Table S7. ‘Platelet trait only’ sites at which only the indicated platelet traits colocalized, excluding red blood cell or white blood cell traits. Gene symbols for the nearest gene, all eQTLs, all eQTLs in whole blood, and all sQTLs (sQTLseekeR and Altrans methods) are shown in the indicated columns related to the indicated SNP (rsID) and any SNPs in high linkage disequilibrium (r2 > 0.9). Plt, platelet count. Pct, platelet-crit. Mpv, mean platelet volume. Pdw, platelet distribution width. Table S8. Gene ontology pathway analysis of gene [...]

Genes (15): HLA-DQA1, ASB1, HLA-B, DCUN1D4, NME7, RIGI, HLA-DPB1, COL11A1, ERAP2, SPINK5, FCGR3A, LPCAT2, NAMPT, CTNNB1, MMD
Column: 12920_2020_742_MOESM1_ESM.xlsx-Table_S5-sQTL_Seeker_Gene_Names

Genes (33): ZNF641, NELFCD, IRF6, CCDC163, STIM1, UBXN2A, TPM4, RPS6KB1, C4BPA, PKN3, RCOR1, RPRD2, CD33, APOLD1, C1QTNF4, USP30, PROSER2, DIPK1A, GET1, OSER1, LTBP3, C19orf33, CAPN12, MASTL, CARD8, SLC22A5, BAK1, SKIC2, MYO18A, MOSPD3, DECR2, DMPK, KIF1B
Column: 12920_2020_742_MOESM1_ESM.xlsx-Table_S7-Blood_eQTL_Gene_Names

Genes (5): RORA, CD33, COX6C, ZNF589, APOBR
Column: 12920_2020_742_MOESM1_ESM.xlsx-Table_S7-sQTL_Seeker_Gene_Names

Genes (7): HAGH, BAIAP2, PACSIN3, COL14A1, UBXN4, CD33, KLHDC4
Column: 12920_2020_742_MOESM1_ESM.xlsx-Table_S7-sQTL_Altrans_Gene_Names

Genes (9): PACS1, PHB1, LMAN2, CD5, TAGAP, TRIB1, ETS1, ID2, DDX6
Column: 12920_2020_742_MOESM1_ESM.xlsx-Table_S18-Nearest_Genes

Paper: PMC7325014
